Paper: PMC13730467
Source: Rummagene, which extracts columns of genes from supplementary tables. Genes are given as human symbols even where the study used another organism, and not in the table's order.

Column: v1.xml-TABLE_1-Locus
Genes (19): AR, ATN1, ATXN1, ATXN2, ATXN3, ATXN7, C9orf72, CACNA1A, DMPK, FGF14, FMR1, FXN, HTT, JPH3, NOTCH2NLA, PABPN1, PPP2R2B, RFC1, TBP
